Paper: PMC3540863 (part 1 of 3)
Gene lists read by software from the paper's tables and supplementary files (Rummagene). Names were converted to human gene symbols, whatever the organism studied; row order is not kept.

Column: supp_M020941_jlr.M020941-6.xls-CRE_Summary-Unnamed_2; 1459.nxml--CRE_Hypothesis
Caption: Supplemental Data
Genes (15): EPAS1 ETS1 HIF1A HNF1A HNF4A HRAS IL6 NFE2L2 PPARG RELA STAT3 STAT4 TGFB1 VHL XBP1

Column: supp_M020941_jlr.M020941-5.xls-Ariadne_Metabolic_Pathways-Unnamed_2
Caption: Supplemental Data
Genes (204): AASS ABAT ABHD14B ACADSB ACER3 ACOX1 ACSL5 ACSM2A ACSM3 ACSS2 ACYP2 ADH5 ADK AFDN AGPAT3 AGPAT5 AGXT2 AK2 AKR1D1 ALB ALDH6A1 ALDH7A1 AMDHD1 ARG1 ARSD ARSL ASL ASNS ATAD2 ATP6V1A ATP6V1B2 ATP6V1C1 B3GNT5 B4GALT5 BCAT1 BCDIN3D CARS1 CBR4 CDK2 CDK6 CDK8 CDO1 CDS1 CHD8 CKB COQ2 CP CPOX CPT1A CSNK1A1 CSNK1D CTH CYP4F3 DAD1 DAPK1 DBT DDX5 DEGS1 DGAT2 DGKZ DHFR DHX40 DHX8 DLAT DNMT3A DNMT3B DONSON DPM3 DPYD EEF1AKMT2 EHMT1 ENPP1 ENTPD4 ENTPD7 EPRS1 FECH FUT4 FUT8 GALC GART GCAT GCLC GCLM GDA GDE1 GFPT1 GGT7 GLT8D1 GLUD1 GMDS GNPDA2 GNPNAT1 GOT1 GPT2 GPX2 GRK5 GSR GUCY2C HAL HIBADH HINT3 HK2 HMGCR HNMT HPX HSD17B2 HSD17B8 HSD3B7 HYAL2 INPP5F KMT5A LCLAT1 LIMK1 LIPC LSS LYPLA1 MAN1C1 MAN2A1 MAN2A2 MAOA MAOB MAP2K4 MAP2K6 MAP3K8 MAPK8 MCEE MDH1 MGAT2 MGAT4A MGLL MPI MTAP MTHFD1L MTHFD2 NAA50 NAAA NEK2 NME7 NMNAT1 NQO1 NSD2 NT5E NUDT9 ODC1 OXSM P4HA1 PAH PAK5 PCK1 PCYT1A PECR PFKM PGK1 PGM3 PIGH PIGK PIPOX PKLR PKN1 PLA2G12A PLA2G4A PLCE1 PLCXD2 PLD6 PLOD2 PLPP1 PLPP3 PNPLA3 PNPLA4 PNPLA6 PNPLA8 POLE4 POLH PPA2 PPT1 PRPS1 PSAT1 PSPH PYGB RDH10 RECQL RPIA SCCPDH SDHB SETDB1 SGPL1 SHMT2 SOAT1 SOAT2 SOD2 SORD SPTLC2 SPTLC3 SQLE SUCLA2 SULT1E1 TNRC6B TRMT11 UCK1 UCK2 UGCG UGT2B4 UQCRC2 ZRANB1

Column: supp_M020941_jlr.M020941-5.xls-Ariadne_Signaling_Processes-Unnamed_2
Caption: Supplemental Data
Genes (676): AASS ABAT ABCB10 ABCB7 ABCC5 ABCD3 ABCG2 ABL1 ACADSB ACMSD ACOX1 ACSL5 ACSS2 ACVR1C ACYP2 ADH5 ADK ADM AFDN AGFG1 AGFG2 AGT AGXT2 AIMP1 AK2 AKR1D1 AKT1 ALB ALDH6A1 ALDH7A1 AMH AMIGO2 ANG ANXA1 ANXA9 APBA1 APBA2 APH1B APPBP2 ARCN1 ARG1 ARID1A ARL8A ARL8B ARSD ARSL ASB3 ASF1A ASL ASMTL ASNS ATF1 ATP2B2 ATP2B4 BANF1 BAZ1A BCAT1 BEX3 BHLHE40 BID BIN1 BIRC2 BIRC5 BMPR2 BPTF BRWD1 BTG3 CAMK2G CAPN2 CASK CAV2 CBLB CBX5 CCL20 CCN1 CCN2 CCR6 CCT5 CCT6A CD276 CD47 CD58 CD9 CDH1 CDK2AP1 CDO1 CEBPD CENPQ CES1 CGN CHD2 CHD4 CHD8 CHFR CIT CLCN4 CLDN1 CLDN15 CLDN23 CLDN4 CLIC2 CLIP2 CNN3 CNOT8 COG5 COQ2 CORO1A CP CPSF6 CPT1A CREB3L2 CRK CRNKL1 CSF3R CSNK1E CTBP1 CTH CTNND1 CTSB CTTN CWC15 CXCL16 CXCL3 CYP4F3 DAAM1 DAPK1 DBN1 DBR1 DDIT3 DDX10 DDX18 DDX5 DDX52 DEK DHFR DHX8 DKK1 DKK3 DLAT DMD DNAJB4 DNAJB6 DNAJB9 DNAJC10 DNAJC6 DNMT3A DNMT3B DR1 DST DUSP14 DUSP16 DUSP4 DUSP8 E2F1 EDN1 EDNRB EEF1A1 EFNA1 EGFR EHMT1 EIF2S2 EIF2S3 EIF3B EIF3F EIF3J EIF4E EIF4EBP1 EIF4G3 EIF5A2 EIF5B ELF1 ELF3 ELL2 EML1 ENAH ENPP1 EPHA5 EPRS1 ERBB3 ERCC5 ETF1 ETS2 ETV1 EVL F2RL1 FAM32A FARP1 FAT1 FBLIM1 FBXL12 FBXO22 FBXO4 FBXO8 FBXO9 FBXW2 FGFR1 FGFRL1 FGG FKBP4 FMR1 FOS FOSL2 FOXA1 FOXJ3 FOXK1 FOXK2 FOXQ1 FUT4 FZD5 GABPA GABRA2 GABRB1 GABRR1 GART GAS2 GATA6 GBA3 GCAT GDA GDE1 GGT7 GJA1 GJB1 GNAQ GNG10 GNG11 GOPC GOSR2 GOT1 GPX2 GRPEL2 GSN GSR GTF2H2 GTSE1 GUCY2C GULP1 H1-0 H1-2 H2AC6 H2BC12 HABP2 HAX1 HBS1L HCAR3 HCN3 HDAC9 HELLS HERPUD1 HES1 HES6 HEY1 HIBADH HILPDA HIPK2 HK2 HMGCR HNRNPF HNRNPU HP1BP3 HSD17B2 HSD17B8 HSD3B7 HSP90B1 HSPA4 HSPB1 IFNAR2 IFNGR1 IGFBP3 IGSF1 IHH IKZF5 IL18 IL1R1 IL1RAP IL6ST IPO11 IPO4 IPO5 IQGAP3 IRAK2 IRS2 ISL2 ITGA2 ITGB1 ITGB8 ITPR1 ITSN1 IVNS1ABP JAG1 JDP2 JUNB KAT2B KATNAL1 KCNE3 KIF11 KLF10 KLF11 KLF12 KLF2 KLF5 KLHL20 KLHL27 KPNA3 KPNA5 KRAS KRT23 LAMP2 LASP1 LCT LDLRAP1 LEPR LGALS8 LIFR LIG4 LIMK1 LIN7A LIPC LMO7 LPAR3 LSM1 LSM4 LSS LYPLA1 MALT1 MAOA MAOB MAP2K4 MAP2K6 MAP3K20 MAP3K7 MAP3K8 MAP4K4 MAPK8 MAPKAPK2 MBD4 MBNL1 MCEE MCL1 MDH1 ME1 MECOM MED17 MED21 MED6 MEGF9 MET MGLL MGMT MIB1 MID1 MKI67 MKNK2 MLXIP MNT MPDZ MRPL15 MRPL35 MRPL47 MRPS10 MRPS14 MRPS25 MRPS30 MRPS5 MTAP MTHFD2 MTRF1L MTRR MYCN MYO5A MYO5B MYO6 MZF1 NAP1L1 NAPG NASP NBN NCK1 NCK2 NCOA3 NCOR2 NCS1 NDE1 NEDD9 NEK2 NFATC2 NFKBIA NFKBIZ NIN NME7 NOL3 NOTCH1 NQO1 NR1H3 NR1H4 NR2F1 NR2F2 NR3C1 NREP NRTN NRXN3 NT5E NUDT21 NUDT9 NUP155 NUP58 NUP62CL NUTF2 OAS1 ODC1 OGG1 OGT OXSM PAH PAPOLA PARD3 PCDH7 PCDH9 PCDHB16 PCDHGA4 PCK1 PDGFA PDK1 PDK3 PDPK1 PEX11A PEX11B PFDN4 PFKM PFN2 PGK1 PGM3 PHKB PIK3R3 PIPOX PKD2 PKIA PKLR PKN1 PLA2G12A PLA2G4A PLCE1 PLCXD2 PLRG1 PLSCR4 PLXNA1 PLXNC1 PNPLA3 PNPLA6 PNPLA8 POLE4 POLH POLR1H POLR3C POLR3E POLR3F POLR3G PON1 POT1 PPARA PPP1CB PPP2R1B PPP2R2B PPP3CB PPT1 PRKAB2 PRKAR1A PRKCI PRKD1 PRKX PRMT2 PRPS1 PRPSAP2 PSAT1 PSMC2 PSMD11 PSPH PTBP2 PTGER4 PTGR1 PTPN1 PTPRJ PYGB RAB11FIP4 RAD1 RAD50 RALY RAP1GAP2 RAP2A RAPGEF1 RAPGEF6 RASA2 RASGRP3 RBAK RBBP4 RBFOX2 RBM8A RBPJ RCC2 RCL1 RECQL RNF6 RNMT ROBO2 RPIA RPL23 RPL35A RPS15A RPS6KB1 RRAS2 RRS1 RTF1 RXRA S100P SAC3D1 SAP18 SART1 SCAF11 SCD SDC2 SDHB SEC22B SEC24A SEC24D SEPTIN7 SERP1 SETDB1 SF3B5 SGO1 SGPL1 SGPP1 SHANK2 SHC1 SHMT2 SI SKP2 SLC12A2 SLC17A1 SLC1A3 SLC1A4 SLC22A15 SLC22A3 SLC23A2 SLC25A16 SLC25A26 SLC2A11 SLC2A6 SLC30A5 SLC38A3 SLC38A4 SLC39A14 SLC39A8 SLC40A1 SLC4A4 SLC5A3 SLC6A14 SLC6A4 SLC6A6 SMAD1 SMAD3 SMAD5 SMAD9 SMARCA1 SMARCA4 SMARCD3 SNAPC3 SNTB1 SNX27 SOCS5 SOD2 SORBS1 SORD SOX4 SP3 SP5 SPIN1 SPP1 SQLE SRGAP1 SRSF10 SSTR2 STAG2 STK38L STX12 STX5 STXBP5 STXBP6 SUCLA2 SUGP2 SV2A SVIL SWAP70 SYNCRIP SYNM TAB3 TADA3 TAF11 TAF4 TAOK2 TBL1XR1 TBPL1 TCEA1 TCF3 TDG TDO2 TGFB1 TGFB2 TGFBR3 THBS1 TIAM2 TLN1 TM4SF4 TM4SF5 TMED10 TMF1 TNFRSF10A TNFRSF10D TNFRSF11B TNFRSF21 TNFSF4 TNFSF9 TNPO1 TNPO2 TNRC6B TOLLIP TPR TRIM5 TRIOBP TRPC1 TSPAN14 TSPAN31 TSPAN6 TTF2 TTR TUBA1A TUBE1 UBE2I UBE2J1 UBE2K UBE2L3 UGDH UGGT2 UGT2B4 UHRF1 VAMP7 VAV3 VDR VEGFA WASF1 WASF3 WIPF1 WWP1 XBP1 XIAP YES1 YY1 ZBED1 ZFP90 ZIC2 ZNF12 ZNF124 ZNF189 ZNF195 ZNF227 ZNF264 ZNF286A ZNF304 ZNF420 ZNF444 ZNF468 ZNF496 ZNF551 ZNF621 ZNF682 ZNF84 ZNF91

Column: supp_M020941_jlr.M020941-3.xlsx-1_5-FOLD_Annotation-Unnamed_1
Caption: Supplemental Data
Genes (2268): A1CF A2M AASS ABAT ABCA5 ABCA7 ABCB10 ABCB7 ABCC5 ABCD3 ABCE1 ABCF2 ABCG2 ABHD10 ABHD14B ABHD2 ABHD4 ABHD5 ABI2 ABL1 ABLIM3 ABRACL ACADSB ACAP2 ACE2 ACER3 ACMSD ACOX1 ACOX2 ACSL5 ACSM2A ACSM3 ACSS2 ACTR10 ACVR1C ACYP2 ADAM23 ADAMTS9 ADCK2 ADGRA3 ADGRD1 ADGRG6 ADGRL1 ADGRL2 ADH5 ADK ADM ADNP2 AFDN AGA AGBL5 AGFG1 AGFG2 AGO2 AGO4 AGPAT3 AGPAT5 AGR2 AGT AGXT2 AHNAK AHR AHSG AIFM2 AIMP1 AK2 AK3 AKR1B10 AKR1D1 AKT1 ALB ALDH6A1 ALDH7A1 ALG9 ALKBH7 ALKBH8 AMDHD1 AMH AMIGO2 AMMECR1 AMMECR1L ANAPC16 ANG ANGPTL3 ANK3 ANKEF1 ANKLE2 ANKRD13C ANKRD36B ANKRD46 ANKRD6 ANO5 ANPEP ANXA1 ANXA3 ANXA6 ANXA9 AOPEP AP1S2 AP3S2 AP4S1 APBA1 APBA2 APH1B APOC3 APOH APOM APOO APPBP2 ARAP2 ARCN1 ARF4 ARF5 ARFGAP3 ARFGEF1 ARG1 ARGLU1 ARHGAP12 ARHGAP19 ARHGAP27 ARHGAP32 ARHGAP45 ARHGEF26 ARHGEF28 ARID1A ARL1 ARL3 ARL4D ARL5A ARL6IP5 ARL6IP6 ARL8A ARL8B ARLN ARMC8 ARMCX5 ARPC5L ARPP19 ARRDC3 ARSD ARSL ASAH2B ASAP2 ASB13 ASB3 ASB9 ASF1A ASGR1 ASH2L ASL ASMTL ASNS ASXL1 ASXL2 ATAD2 ATF1 ATF3 ATF5 ATF7IP ATG2B ATL2 ATMIN ATP10D ATP11A ATP11B ATP2B2 ATP2B4 ATP5IF1 ATP5MG ATP6AP2 ATP6V1A ATP6V1B2 ATP6V1C1 ATP8B1 ATP9A ATP9B ATXN1 ATXN3 ATXN7 AVL9 AZI2 AZIN1 B3GALNT1 B3GALT6 B3GNT5 B4GALT5 B9D1 BAG4 BAG5 BAIAP2L1 BANF1 BAZ1A BBIP1 BBS7 BBX BCAT1 BCCIP BCDIN3D BCL2L13 BCL3 BCL9 BCL9L BCR BEND7 BEX1 BEX2 BEX3 BHLHE40 BID BIN1 BIRC2 BIRC5 BLMH BLTP3B BMAL2 BMP2K BMPR2 BNIP1 BNIP2 BNIP3L BOD1 BPNT2 BPTF BRD7 BRWD1 BTG2 BTG3 BZW2 C12orf56 C12orf60 C18orf54 C19orf33 C1D C1orf115 C1orf21 C2 C2CD2 C2orf68 C2orf72 C3orf38 C3orf52 C3orf70 C4BPA C4BPB C4orf46 C8B C8orf76 CA12 CA5A CAAP1 CABLES2 CACUL1 CADM1 CALCOCO2 CALU CAMK2G CAMSAP1 CAMSAP3 CAMTA1 CAND1 CAPN15 CAPN2 CAPRIN2 CARS1 CASK CAV2 CAVIN1 CBLB CBR4 CBX2 CBX5 CC2D2A CCDC14 CCDC183 CCDC28A CCDC50 CCDC59 CCDC68 CCDC69 CCDC80 CCDC88A CCDC88C CCDC93 CCL20 CCN1 CCN2 CCNC CCNE1 CCNE2 CCNG2 CCNH CCNYL1 CCR6 CCSAP CCT5 CCT6A CD276 CD47 CD55 CD58 CD9 CDADC1 CDC123 CDC37L1 CDC42BPA CDC42SE2 CDC50A CDH1 CDIN1 CDK13 CDK19 CDK2 CDK2AP1 CDK5R1 CDK6 CDK8 CDKN2C CDKN3 CDO1 CDS1 CDX2 CEBPD CENPQ CEP170 CEP20 CEP85 CEP85L CERS2 CERS6 CERT1 CES1 CFH CGN CHAC1 CHCHD7 CHD2 CHD4 CHD8 CHEK1 CHEK2 CHERP CHFR CHML CHMP4A CHST12 CHST3 CIAO1 CIDEB CINP CIRBP CIT CITED2 CIZ1 CKB CKS1B CLCN4 CLDN1 CLDN15 CLDN23 CLDN4 CLEC2L CLIC2 CLIP2 CLN5 CLRN3 CLU CLYBL CMAS CMBL CMSS1 CMTM3 CMTM4 CMTR2 CNDP2 CNEP1R1 CNN3 CNOT6L CNOT8 COG5 COG6 COL12A1 COL27A1 COL4A5 COLGALT2 COMMD10 COMMD2 COMMD8 COPS4 COPS6 COQ2 CORO1A CORO1B COX11 COX16 CP CPA4 CPA6 CPD CPEB2 CPEB4 CPLX1 CPM CPNE2 CPOX CPSF6 CPT1A CREB3L2 CREBZF CREG1 CREM CRIM1 CRK CRLS1 CRNKL1 CROT CRTAP CRTC3 CSF3R CSGALNACT1 CSNK1A1 CSNK1D CSNK1E CSTA CT83 CTBP1 CTBP2 CTDSP2 CTDSPL CTH CTNND1 CTNS CTSB CTSC CTSE CTTN CUEDC1 CUL5 CWC15 CXCL1 CXCL16 CXCL3 CYB561A3 CYB5A CYB5B CYC1 CYFIP1 CYP2R1 CYP39A1 CYP4F3 CYTH2 DAAM1 DAB2 DACT2 DAD1 DAPK1 DBF4B DBN1 DBR1 DBT DCP2 DCTN4 DCUN1D4 DCUN1D5 DDAH1 DDI2 DDIAS DDIT3 DDX10 DDX18 DDX5 DDX52 DEFB1 DEGS1 DEK DEMA1 DENND1B DENND4A DENND4C DENND6A DEPDC1 DESI1 DESI2 DGAT2 DGKZ DHFR DHRS1 DHX40 DHX8 DIDO1 DIMT1 DIP2C DIPK1B DISP2 DIXDC1 DKK1 DKK3 DLAT DLC1 DMAC1 DMD DNAJA2 DNAJB4 DNAJB6 DNAJB9 DNAJC10 DNAJC16 DNAJC19 DNAJC21 DNAJC6 DNMT3A DNMT3B DOCK9 DOK6 DONSON DPCD DPH6 DPM3 DPY19L1 DPYD DPYSL3 DPYSL4 DR1 DRAM2 DRC8 DST DTNA DTWD1 DUSP14 DUSP16 DUSP4 DUSP8 E2F1 E2F2 E2F3 E2F7 EBAG9 ECHDC1 ECM2 ECPAS EDEM1 EDN1 EDNRB EEA1 EEF1A1 EEF1AKMT2 EFCAB8 EFEMP1 EFHC1 EFNA1 EFR3B EGFR EHMT1 EID2 EIF1 EIF2AK3 EIF2S2 EIF2S3 EIF3B EIF3F EIF3J EIF4E EIF4EBP1 EIF4EBP2 EIF4G3 EIF5A2 EIF5B ELAVL1 ELF1 ELF3 ELL2 ELP4 EMC2 EMC7 EML1 EML5 ENAH ENC1 ENPP1 ENTPD4 ENTPD7 ENY2 EOGT EPAS1 EPB41L4B EPG5 EPHA5 EPM2AIP1 EPPK1 EPRS1 EPS8L3 ERBB3 ERCC5 ERG28 ERGIC2 ERLEC1 ERLIN1 ERMP1 ERO1A ERP27 ERP44 ESRP2 ESS2 ESYT2 ETF1 ETS2 ETV1 EVA1A EVI5 EVL EXOSC6 EXT1 EYA3 F12 F2RL1 F5 FAABTP FAM111A FAM114A2 FAM135A FAM168A FAM168B FAM171A1 FAM174A FAM20A FAM229B FAM241B FAM32A FAM3C FAM53A FAM53B FAM8A1 FAN1 FARP1 FASTKD2 FAT1 FAXDC2 FBLIM1 FBLN5 FBXL12 FBXL20 FBXO11 FBXO22 FBXO33 FBXO4 FBXO45 FBXO8 FBXO9 FBXW2 FBXW7 FCGRT FCHSD2 FDXACB1 FECH FEM1B FGD3 FGD4 FGD6 FGFR1 FGFR1OP2 FGFRL1 FGG FGL1 FHIP2A FIGN FILIP1L FKBP11 FKBP14 FKBP4 FKBP7 FLRT2 FMO1 FMO5 FMR1 FNDC3B FOS FOSL2 FOXA1 FOXJ3 FOXK1 FOXK2 FOXP1 FOXP4 FOXQ1 FRS2 FUBP1 FUNDC2 FUS FUT4 FUT8 FXR2 FZD5 G3BP2 GABARAPL2 GABPA GABPB1 GABRA2 GABRB1 GABRR1 GADD45B GALC GALNT1 GALNT11 GALNT16 GALNT4 GAREM1 GART GAS2 GAS2L1 GASK1B GATA6 GATAD2A GBA3 GC GCAT GCHFR GCLC GCLM GCNT1 GCNT2 GCNT3 GDA GDAP1 GDE1 GDPD5 GFPT1 GGCX GGT7 GIN1 GINM1 GINS1 GIPC2 GIT2 GJA1 GJB1 GKAP1 GLMP GLRX GLT1D1 GLT8D1 GLTP GLUD1 GLYATL1 GMCL1 GMDS GMFB GNAQ GNG10 GNG11 GNPDA2 GNPNAT1 GNPTAB GOLGA1 GOLT1B GOPC GOSR2 GOT1 GPAM GPANK1 GPBP1 GPN3 GPNMB GPR158 GPR160 GPR161 GPR180 GPRASP2 GPRC5B GPRIN1 GPT2 GPX2 GPX8 GRAMD2B GRB10 GRK3 GRK5 GRPEL2 GRTP1 GRWD1 GSE1 GSN GSPT1 GSR GSTA1 GSTO2 GTF2H2 GTPBP2 GTSE1 GUCY2C GUF1 GULP1 H1-0 H1-2 H2AC6 H2BC12 HABP2 HACD1 HAL HAUS4 HAUS5 HAUS6 HAX1 HBS1L HCAR3 HCN3 HDAC7 HDAC9 HDDC3 HDIP1 HECA HECTD3 HEG1 HELLS HELQ HELZ HEPACAM2 HERPUD1 HES1 HES6 HEY1 HHEX HIBADH HIC2 HILPDA HINT3 HIPK2 HIVEP2 HK2 HLF HLTF HMBOX1 HMGCR HMMR HNF1B HNMT HNRNPDL HNRNPF HNRNPU HOGA1 HOXA3 HOXA7 HOXA9 HOXC10 HOXC9 HOXD1 HOXD4 HP1BP3 HPR HPS3 HPX HS3ST5 HSBP1 HSD17B14 HSD17B2 HSD17B8 HSD3B7 HSP90B1 HSPA13 HSPA4 HSPB1 HSPBAP1 HSPG2 HSPH1 HTT HYAL2 IAH1 ID1 ID2 IFIT1 IFIT5 IFNAR2 IFNGR1 IFRD1 IFRD2 IFT20 IFT43 IFT54 IFT56 IFT80 IGFBP3 IGFLR1 IGSF1 IGSF3 IGSF9 IHH IKZF5 IL18 IL1R1 IL1R2 IL1RAP IL6ST ILRUN IMMP1L IMPA1 INO80C INPP4A INPP5B INPP5E INPP5F INTS9 IP6K2 IPO11 IPO4 IPO5 IQCE IQCK IQGAP3 IRAG2 IRAK2 IRGQ IRS2 IRX3 ISCA1 ISG20 ISL2 ISOC1 ISX ITGA2 ITGB1 ITGB3BP ITGB8 ITM2B ITPR1 ITPRID2 ITPRIPL2 ITSN1 IVNS1ABP JADE1 JAG1 JDP2 JOSD1 JPT1 JUNB KALRN KANK2 KAT2B KATNAL1 KBTBD2 KCMF1 KCNE3 KCNMB3 KCNT2 KCTD15 KCTD18 KCTD5 KCTD6 KDELR3 KDM4B KDM6B KIAA0232 KIAA1549 KIAA1958 KICS2 KIF11 KIF16B KIF5B KIF5C KIFAP3 KIFBP KIFC2 KISS1R KLC1 KLF10 KLF11 KLF12 KLF2 KLF5 KLHL13 KLHL20 KLHL22 KLHL27 KLHL28 KLHL42 KLHL8 KMT2E KMT5A KNG1 KPNA3 KPNA5 KRAS KRCC1 KRT23 KXD1 L1CAM L3HYPDH LACTB2 LAGE3 LAMB1 LAMB2 LAMP1 LAMP2 LAMTOR5 LANCL1 LANCL2 LAPTM4B LARP1B LARP4 LARP6 LASP1 LCLAT1 LCOR LCT LDLRAP1 LEAP2 LEO1 LEPR LEPROTL1 LGALS2 LGALS8 LGMN LGR5 LIFR LIG4 LIMK1 LIN52 LIN7A LINS1 LIPC LIPT1 LIX1L LMBRD1 LMF1 LMNB2 LMO4 LMO7 LNPK LOX LPAR3 LPIN1 LPP LRFN5 LRP10 LRP3 LRP8 LRRC37A3 LRRC57 LRRC58 LRRC8A LRRC8B LSM1 LSM12 LSM14A LSM4 LSR LSS LTAP1 LUC7L2 LURAP1L LVRN LYPD6 LYPD6B LYPLA1 LYSMD2 LZIC LZTFL1 MACO1 MAD2L2 MAF MAFB MAGI2 MALT1 MAN1C1 MAN2A1 MAN2A2 MANEAL MAOA MAOB MAP2K4 MAP2K6 MAP3K20 MAP3K7 MAP3K8 MAP4K4 MAPK1IP1L MAPK8 MAPKAP1 MAPKAPK2 MARCHF6 MARCHF9 MARVELD2 MASP1 MATCAP2 MBD3 MBD4 MBD5 MBD6 MBNL1 MBNL2 MBNL3 MBTPS1 MCC MCEE MCFD2 MCL1 MCTS1 MCUR1 MDH1 MDP1 ME1 MECOM MED17 MED21 MED6 MEGF9 MELTF MET METAP2 MEX3A MEX3B MEX3D MFSD12 MFSD6 MFSD8 MGAT2 MGAT4A MGLL MGMT MGST1 MGST2 MIA2 MIA3 MIB1 MICAL2 MICAL3 MICOS10 MID1 MIEF1 MIER1 MIF4GD MIMS1 MKI67 MKLN1 MKNK2 MLXIP MMAA MMADHC MMGT1 MMP16 MNT MOAP1 MOB1B MOB3B MOB4 MORN4 MPC2 MPDZ MPHOSPH9 MPI MPV17 MRPL15 MRPL35 MRPL47 MRPL57 MRPS10 MRPS14 MRPS25 MRPS30 MRPS5 MSI2 MSL1 MSL3 MSRB3 MT1M MTAP MTARC2 MTCH1 MTCH2 MTCL1 MTCL2 MTF1 MTF2 MTFR1 MTFR1L MTHFD1L MTHFD2 MTHFD2L MTM1 MTMR12 MTRF1L MTRR MUC13 MVB12B MVP MYCBP MYCN MYDGF MYO5A MYO5B MYO6 MYOF MZF1 MZT1 NAA16 NAA50 NAAA NANOS1 NAP1L1 NAPG NASP NAT1 NAV2 NBN NCALD NCAPD2 NCK1 NCK2 NCOA3 NCOA7 NCOR2 NCS1 NDE1 NDUFAF1 NDUFAF4 NDUFB11 NECAP1 NECAP2 NEDD1 NEDD9 NEK2 NEK3 NELL2 NETO2 NFATC2 NFATC2IP NFE2L3 NFIA NFIC NFKBIA NFKBIZ NFYA NGLY1 NGRN NHLRC3 NHSL3 NIN NIPAL3 NIPBL NIPSNAP2 NIPSNAP3A NKAP NKIRAS1 NLN NME7 NMI NMNAT1 NMT1 NMT2 NNMT NOL3 NOSTRIN NOTCH1 NPEPL1 NPNT NQO1 NR1H3 NR1H4 NR2F1 NR2F2 NR3C1 NRBF2 NRCAM NREP NRTN NRXN3 NSD2 NSL1 NSMF NT5DC1 NT5E NTAN1 NTAQ1 NTN4 NUBP1 NUCB2 NUDCD2 NUDT16L1 NUDT21 NUDT6 NUDT9 NUP155 NUP58 NUP62CL NUTF2 NXN NXPE3 OAS1 OAT OCEL1 ODAM ODC1 OGA OGG1 OGT OLA1 ONECUT2 OPN3 ORM1 ORMDL1 OSBPL1A OSBPL2 OSBPL3 OSR1 OSTC OSTF1 OSTM1 OTUD5 OTUD6B OVGP1 OXNAD1 OXSM P3H2 P4HA1 PA2G4 PACRGL PACS2 PAH PAK1IP1 PAK5 PALM2AKAP2 PANK3 PAPOLA PAPSS2 PAQR9 PARD3 PARP12 PARP6 PARP8 PARVA PAWR PBX1 PBX3 PCBP2 PCDH7 PCDH9 PCDHB16 PCDHGA4 PCK1 PCMTD2 PCNX1 PCSK5 PCSK9 PCTP PCYOX1 PCYT1A PDCD10 PDCD2 PDCD4 PDCD6 PDE4DIP PDGFA PDGFRL PDHX PDIA4 PDK1 PDK3 PDLIM2 PDP1 PDPK1 PDSS1 PDXK PDXP PDZD8 PDZK1 PECR PEG10 PELI1 PELI3 PELO PEPD PERP PEX11A PEX11B PEX12 PEX13 PEX19 PEX2 PEX3 PFDN4 PFKM PFN2 PGAP4 PGCKA1 PGGT1B PGK1 PGM2 PGM2L1 PGM3 PGPEP1 PGRMC2 PHF10 PHF20L1 PHGDH PHKB PHLDA1 PHLDA2 PHLDB3 PIAS2 PIAS4 PIGH PIGK PIGN PIGX PIGY PIK3AP1 PIK3R3 PIP4K2A PIP4K2B PIP4K2C PIPOX PITX2 PKD2 PKDCC PKIA PKIB PKLR PKN1 PKP4 PLA2G12A PLA2G4A PLAAT3 PLAC1 PLAC8 PLAGL2 PLCE1 PLCXD2 PLD6 PLEKHA1 PLEKHA3 PLEKHA5 PLEKHB1 PLEKHG1 PLEKHO1 PLLP PLOD2 PLPP1 PLPP3 PLPP5 PLRG1 PLSCR4 PLXNA1 PLXNB2 PLXNC1 PMAIP1 PNISR PNKD PNO1 PNPLA3 PNPLA4 PNPLA6 PNPLA8 PODXL2 POLD4 POLE4 POLH POLR1H POLR2J2 POLR3C POLR3E POLR3F POLR3G POLR3GL PON1 POP1 POPDC3 POT1 PPA2 PPARA PPFIBP1 PPFIBP2 PPHLN1 PPP1CB PPP1R14A PPP1R18 PPP1R9A PPP1R9B PPP2R1B PPP2R2B PPP2R3A PPP2R3C PPP2R5C PPP2R5E PPP3CB PPT1 PPTC7 PRADC1 PRDM16 PRDX4 PRELID1 PRELID3B PRICKLE1 PRKAB2 PRKAR1A PRKCI PRKD1 PRKD2 PRKD3 PRKX PRMT2 PRMT2IP PRMT5 PRPF40A PRPS1 PRPSAP2 PRRC2B PRRC2C PRSS23 PSAT1 PSIP1 PSMC2 PSMD11 PSMG4 PSPH PTBP2 PTCD2 PTCD3 PTEN PTER PTGDR2 PTGER4 PTGFRN PTGR1 PTPMT1 PTPN1 PTPN21 PTPRJ PUDP PUS10 PXK PXMP2 PYGB PYGO2 PYROXD1 QKI QRSL1 RAB11FIP4 RAB18 RAB1A RAB27B RAB28 RAB29 RAB37 RAB3IP RAB7A RAB9A RABGAP1L RABL3 RAD1 RAD17 RAD50 RAD54L2 RADX RAI1 RALGAPA2 RALGDS RALY RANBP10 RAP1GAP2 RAP1GDS1 RAP2A RAPGEF1 RAPGEF6 RASA2 RASD1 RASGRP3 RASSF8 RAVER2 RBAK RBBP4 RBFOX2 RBM17 RBM18 RBM24 RBM34 RBM38 RBM41 RBM8A RBP1 RBPJ RCC2 RCL1 RCOR1 RCOR3 RDH10 RECK RECQL REEP5 RELCH RELL1 RELN REPS1 RER1 RERE RESF1 REXO1 REXO2 RFK RFLNB RFTN1 RFX5 RFX6 RGS12 RGS5 RHBDF1 RHEBL1 RHOBTB1 RHOBTB3 RHOD RICTOR RIF1 RIT1 RLIG1 RMDN1 RMDN2 RMI2 RNASE4 RNF103 RNF141 RNF144A RNF213 RNF43 RNF6 RNFT1 RNFT2 RNLS RNMT ROBO2 RP9 RPIA RPL23 RPL35A RPRD1A RPS15A RPS6KB1 RRAGD RRAS2 RRS1 RSBN1 RTF1 RWDD2B RXRA RXYLT1 S100A10 S100A13 S100P S100PBP SAA4 SAC3D1 SACK1H SALL1 SAMD4A SAMTOR SANBR SAP18 SAP30L SAR1B SARAF SART1 SBF1 SBNO1 SCAF11 SCAND1 SCCPDH SCD SCO1 SCOC SCRIB SDC2 SDHB SEC22B SEC23IP SEC24A SEC24D SEC62 SEC63 SECISBP2 SEH1L SELENBP1 SELENOF SELENOT SEMA4G SEMA6A SENP5 SENP8 SEPHS1 SEPTIN7 SEPTIN9 SERINC1 SERP1 SERP2 SERPINA3 SERPINA4 SERPINA6 SERPINA7 SERPINB9 SERPINC1 SERPIND1 SERPINE1 SERPINF1 SERPINF2 SERPINH1 SESTD1 SETDB1 SF3B5 SFR1 SFT2D1 SFXN3 SGO1 SGPL1 SGPP1 SH2B3 SH3BGRL2 SH3PXD2A SH3RF1 SH3RF2 SHANK2 SHC1 SHE SHLD1 SHMT2 SI SIDT2 SIK1 SIMC1 SIN3B SIPA1L1 SIPA1L3 SIRPA SKAP2 SKI SKP2 SLC12A2 SLC16A10 SLC16A3 SLC16A6 SLC16A7 SLC16A9 SLC17A1 SLC19A1 SLC1A3 SLC1A4 SLC22A15 SLC22A3 SLC22A5 SLC23A2 SLC25A16 SLC25A23 SLC25A26 SLC25A32 SLC25A40 SLC25A46 SLC25A51 SLC26A2 SLC26A3 SLC27A2 SLC29A2 SLC29A3 SLC2A11 SLC2A4RG SLC2A6 SLC30A5 SLC33A1 SLC35A2 SLC35D1 SLC35E1 SLC35F5 SLC36A1 SLC38A10 SLC38A12 SLC38A3 SLC38A4 SLC39A14 SLC39A8 SLC40A1 SLC43A2 SLC44A1 SLC44A3 SLC44A5 SLC45A4 SLC47A1 SLC4A4 SLC50A1 SLC5A3 SLC60A2 SLC67A2 SLC6A14 SLC6A4 SLC6A6 SLC7A1 SLC7A11 SLC7A5 SLC7A6 SLC7A7 SLC9B2 SLF1 SLK SMAD1 SMAD3 SMAD5 SMAD9 SMAP1 SMARCA1 SMARCA4 SMARCD3 SMCHD1 SMIM15 SMIM7 SMOC1 SMU1 SMYD2 SNAP29 SNAPC3 SNCA SNORC SNRNP48 SNTB1 SNX10 SNX2 SNX24 SNX27 SNX5 SOAT1 SOAT2 SOCS5 SOCS7 SOD2 SORBS1 SORD SORL1 SOWAHA SOWAHC SOX12 SOX13 SOX4 SP3 SP5 SPAG16 SPAG4 SPATA2 SPATA20 SPATS2 SPCS1 SPCS3 SPICE1 SPIN1 SPINK1 SPINK4 SPIRE1 SPMIP4 SPP1 SPRED1 SPRTN SPTBN2 SPTLC1 SPTLC2 SPTLC3 SPTY2D1 SPX SQLE SRA1 SREK1IP1 SRGAP1 SRP72 SRPK2 SRPRA SRPRB SRSF10 SS18L1 SSR1 SSR3 SSTR2 ST3GAL1 ST3GAL6 STAG2 STAMBPL1 STC2 STEAP1 STK24 STK35 STK38 STK38L STMN3 STMP1 STRBP STX12 STX5 STX6 STX7 STXBP4 STXBP5 STXBP6 STYX SUB1 SUCLA2 SUGP2 SULT1C2 SULT1E1 SUSD1 SUSD2 SV2A SVIL SVIP SWAP70 SWT1 SYNCRIP SYNE2 SYNGR1 SYNJ2 SYNJ2BP SYNM TAB3 TACC1 TADA3 TAF11 TAF4 TANK TAOK2 TAPT1 TASOR TASOR2 TASP1 TAX1BP3 TBC1D12 TBC1D20 TBC1D4 TBC1D8B TBL1XR1 TBPL1 TBX2 TBX3 TBX4 TC2N TCAIM TCEA1 TCF3 TCF4 TCIM TDG TDO2 TEAD2 TESC TESK1 TET1 TET3 TEX10 TEX15 TFF1 TFF3 TFPI TFRC TGFB1 TGFB2 TGFBR3 TGIF1 THAP1 THAP9 THBS1 THG1L THOC6 THRB THYN1 TIA1 TIAM2 TIMM17A TIMMDC1 TIMP2 TIMP4 TIPRL TLCD4 TLN1 TLN2 TM2D2 TM2D3 TM4SF4 TM4SF5 TM7SF3 TM9SF3 TMC7 TMCC1 TMED10 TMED3 TMED7 TMEFF1 TMEM132A TMEM135 TMEM14B TMEM167A TMEM169 TMEM170A TMEM170B TMEM182 TMEM200B TMEM201 TMEM237 TMEM243 TMEM245 TMEM250 TMEM254 TMEM263 TMEM33 TMEM38B TMEM39A TMEM41B TMEM45A TMEM50A TMEM50B TMEM54 TMEM70 TMEM9 TMF1 TMT1A TMTC3 TMTC4 TMX1 TMX3 TNFAIP2 TNFRSF10A TNFRSF10D TNFRSF11B TNFRSF19 TNFRSF21 TNFSF4 TNFSF9 TNPO1 TNPO2 TNRC6A TNRC6B TOLLIP TOM1L1 TOMM20 TOP6BL TP53RK TPCN2 TPD52 TPM1 TPM3 TPM4 TPR TRAM1 TRAPPC13 TRAPPC6B TRHDE TRIB3 TRIM13 TRIM14 TRIM2 TRIM23 TRIM5 TRIM8 TRIOBP TRIQK TRMT11 TRPC1 TSC22D1 TSC22D3 TSLIG3A TSLIG3B TSPAN14 TSPAN31 TSPAN6 TSPAN7 TSPYL4 TTC17 TTC3 TTC33 TTC39C TTC9C TTF1 TTF2 TTL TTN TTPAL TTR TUBA1A TUBE1 TUG1 TUSC2 TVP23B TXNDC15 TXNDC16 TXNIP U2SURP UACA UBA2 UBAP2L UBASH3B UBE2G1 UBE2I UBE2J1 UBE2K UBE2L3 UBE2Q1 UBE2W UBLCP1 UBR3 UBTD2 UBXN4 UBXN8 UCHL3 UCK1 UCK2 UCP2 UEVLD UGCG UGDH UGGT2 UGT2B4 UGT8 UHRF1 ULK1 UNC119B UNC50 UNC93A UNKL UQCRC2 URI1 USF3 USH1C USP12 USP15 USP36 USP37 USP46 USP47 USP48 USP53 USP9X USPL1 UTP15 UTP25 UVRAG VAMP3 VAMP4 VAMP5 VAMP7 VAMP8 VANGL1 VANGL2 VAPA VASH2 VAV3 VCAN VCPKMT VDAC3 VDR VEGFA VEZF1 VGLL4 VKORC1 VKORC1L1 VLDLR VMA22 VPS4B VPS53 VPS54 VSIR VSNL1 VTA1 VWA8 WAC WASF1 WASF3 WDR1 WDR20 WDR4 WDR41 WDR45 WDR54 WDR5B WDR72 WDR89 WEE1 WIPF1 WSB1 WSB2 WWP1 WWTR1 XBP1 XIAP XTBD1 XXYLT1 YAF2 YAP1 YBX3 YEATS4 YES1 YIPF4 YIPF5 YIPF6 YPEL2 YPEL5 YTHDF3 YY1 YY1AP1 ZBED1 ZBED4 ZBTB16 ZBTB20 ZBTB4 ZBTB41 ZBTB5 ZBTB7A ZC3H4 ZCCHC2 ZCCHC24 ZCCHC4 ZCCHC7 ZDHHC2 ZDHHC3 ZDHHC4 ZDHHC8 ZFAND1 ZFHX3 ZFP69B ZFP90 ZFP91 ZFPM1 ZFX ZG16 ZHX1 ZIC2 ZKSCAN7 ZMAT3 ZMYND8 ZNF106 ZNF12 ZNF124 ZNF160 ZNF189 ZNF195 ZNF22 ZNF227 ZNF264 ZNF266 ZNF286A ZNF30 ZNF304 ZNF322 ZNF362 ZNF420 ZNF444 ZNF451 ZNF468 ZNF496 ZNF512B ZNF532 ZNF551 ZNF573 ZNF585A ZNF618 ZNF621 ZNF623 ZNF629 ZNF678 ZNF682 ZNF703 ZNF71 ZNF721 ZNF738 ZNF74 ZNF792 ZNF827 ZNF84 ZNF91 ZNHIT6 ZNRF1 ZNRF2 ZRANB1 ZWILCH ZZEF1
